Gene lists read by software from the paper's tables and supplementary files (Rummagene). Names were converted to human gene symbols, whatever the organism studied; row order is not kept.

Genes (17): CDK4, FABP3, FABP4, GAPDH, NAGLU, NPC1, PABPC1, PCNA, PDGFRA, POLH, RMI2, RNASEH2A, SKP2, TCEAL1, TTK, UCKL1, VEGFC
Column: mmc5.xlsx-Sheet1-Supplementary_Table_S4_Primer_sequences_used_for_quantitative_real-time_PCR

Genes (9): ADA, CELA3B, COL19A1, DPP4, ELN, ENTPD2, PDE3B, RRM2, SLC6A19
Column: mmc9.xlsx-Table_S8-Unnamed_1

Genes (160): ABCF1, ACTN1, ADAMTSL3, ADAR, AIMP2, ALB, ALDOA, ALK, APEX1, ARF4, ARPC4, B3GAT3, B4GALT7, BUB3, CALM2, CDC5L, CDK2, CHMP1A, CISD2, CKAP5, COL14A1, COL2A1, COL4A2, COPA, CTNND1, DARS1, DBN1, DBT, DDX27, DDX41, DEK, DHX15, DHX29, DHX30, DKC1, DLAT, DNAJB4, EEF1E1, EEF2, EEFSEC, EFTUD2, EIF2AK2, EIF4G1, EIF5A2, EMC8, ENO1, EPRS1, ESYT2, EZR, FARSA, FAU, FBL, FMNL3, FMR1, FOCAD, FTSJ3, FXR2, G3BP2, GLUD1, GNA12, GNL3, GOT2, GSN, GTPBP8, H2BC21, H4C9, HDLBP, HMGB1, HNRNPAB, HNRNPC, HNRNPD, HNRNPR, HP1BP3, HS2ST1, HSD17B12, HSD17B4, HSPA1A, HSPB1, HSPG2, IARS1, IKBIP, ILF2, JPH2, KHDRBS1, KIF2A, LBHD1, MAST4, MCCC2, MDH2, MGST3, MYO5A, NAT10, NDUFB10, NEB, NOL6, P4HA1, P4HA2, P4HB, PABPC1, PCBP1, PCBP2, PDIA6, PHB1, PHB2, PIP4K2B, PKM, PKN1, PLEC, PNKP, PPP1R12A, PRPF19, PUF60, RAB11A, RAB18, RAB35, RAB5B, RBM25, RBM39, RBMX, RFNG, RHOC, RPS24, RTRAF, SAR1B, SART1, SEPTIN7, SEPTIN9, SHMT2, SLC25A11, SLC6A11, SMCHD1, SMTN, SNRPA, SNRPD3, SNRPN, SPATS2L, SRSF1, SSR1, SUN2, SYNCRIP, TJP1, TMEM33, TMOD3, TNIK, TOP2B, TPI1, TSLIG3B, TSR1, TUFM, TXLNA, U2AF1, U2AF2, U2SURP, UBTF, VDAC1, VDAC2, VDAC3, XRCC1, YBX1, YWHAQ
Column: mmc10.xlsx-Sheet1-Unnamed_2

Genes (47): ADA, CELA3B, COL19A1, DPP4, ELN, ENTPD2, HYAL1, IDUA, IGFBP3, LAMB2, NAGLU, NPC1, PCNA, PDE3B, PMS2, POLH, PRIM1, PSAT1, PYCR1, RAD54L, RFC3, RMI2, RNASEH2A, RPA2, RRAS, RRM2, SHMT2, SKP2, SLC25A5, SLC6A19, SORT1, TCIRG1, TDG, THOC1, TOPBP1, TPP1, TRAF2, TRAF4, TRIP13, TRPM7, TYK2, UCKL1, UIMC1, UPF1, USP1, WEE1, WNT2
Column: mmc11.xlsx-Sheet2-Supplementary_Table_S10_Differentially_expressed_genes_identified_by_RNA-seq

Paper: PMC13769068
